Paper: PMC9728472 (part 2 of 3)
Source: Rummagene, which extracts columns of genes from supplementary tables. Genes are given as human symbols even where the study used another organism, and not in the table's order.

Column: KONI_A_2148850_SM2499.xlsx-Suppl_Table_4-Unnamed_35
Caption: Supplemental Material  Click here for additional data file
Genes (82): GABARAP MAN2A2 GTF2H2 EDNRA ACAA1 BDNF PRKX EIF4E1B SPTLC1 NFAT5 RPS20 EIF4A3 ABCA4 PLA2G4B TXNDC12 SMAD2 MYL2 ALDH7A1 WNT10B UBE2QL1 IFNA13 MAD1L1 SHC3 HARS2 PCYT2 CAPN2 CPT2 HIBADH DGKI UGT1A8 UGT1A6 SKP1 BDKRB2 NME2 MAPK3 NRAS PSTPIP1 ACACA PIK3C3 TOLLIP TDO2 AGL UGT1A4 COL4A4 CNTFR PRKACB TRAF6 CYP2B6 GSTM2 COX7A2L DNM3 MIF APAF1 FGG DRD3 TREX1 NFATC3 PARP1 NFKBIB GRK7 SELPLG P4HA3 ALDH3A1 SHC4 LIG1 LSM7 HLA-E CTSG PARD6B CCL20 PSMB4 DPYD UGP2 MPV17 ITPKA DCLRE1C DLL3 TSNARE1 CTPS1 GTF2H3 ARRB2 IFNA21

Column: KONI_A_2148850_SM2499.xlsx-Suppl_Table_4-Unnamed_36
Caption: Supplemental Material  Click here for additional data file
Genes (76): PIAS1 TGFB2 PIK3R5 DKK2 PKLR UMPS ALDH1B1 GALK2 PRL ITGB3 LSM8 DRD4 NAA80 DRD1 CDS1 RPS6KB1 ACAA1 CPT2 NSD3 MAP2K6 DVL1 RELA PIK3C2B ATP5MC3 UGT1A7 PRKACG CD55 MAN1A1 PAK1 POLR1C AKR1A1 ARRB1 PSTK GTF2H1 UGT1A5 SSBP1 CXCL11 NFKB1 GPX1 ITGB2 EARS2 CHRD AKT3 GSTM2 UGT2A3 GNAI2 SOCS1 P2RX7 SF3A3 NFKBIA PIPOX CDKN2A RPS19 STK11 HAAO MAGI1 MAPK3 SEM1 POLA1 ABCC8 CCL17 LCLAT1 DGUOK IFNA14 LAMB4 NGFR MCM3 STX8 WNT5A CTSE CTSL CSK CCL19 MAPK1 SMPD3 CBR3

Column: KONI_A_2148850_SM2499.xlsx-Suppl_Table_4-Unnamed_37
Caption: Supplemental Material  Click here for additional data file
Genes (76): STX1B SI DRD5 DUSP1 UGT2B17 RPS6KB2 NFKBIB UGT1A4 UCK2 OXCT2 CDK7 ATP6V1C2 MCM6 C6 QARS1 ITGB4 POLR3C KDSR SOCS1 GNRHR WNT6 PIK3C2G NFKBIE GATM AP2B1 KYNU IKBKG PRKX GNAI1 LAPTM4A MYL10 CDH2 AKT1 GPAT3 FBP2 EHMT1 TGFB2 GPX2 MAN2A1 UGT1A6 ITPKB ABCC10 AGPAT3 CIRSR TAB2 LCP2 SMURF1 CNOT9 CSNK2A1 NFKB1 PSMC1 KRAS CHP2 HSD17B8 CCL21 SH2B3 UGT2A3 IFNA6 IFNA16 GFUS DDX46 CPT1B GUCY1B1 IL18 PNMT FLNC CTNND1 ARRB1 ENTPD8 RRM2 FAR1 CYP2U1 AKR1B1 EIF4E2 RPS18 CRK

Column: KONI_A_2148850_SM2499.xlsx-Suppl_Table_4-Unnamed_38
Caption: Supplemental Material  Click here for additional data file
Genes (78): GNAI2 ALDH2 RPS4X NFKBIA APC CHP2 ALDH1A1 MGLL TRHR UGT1A1 NECTIN3 EARS2 IFI30 NME3 DRD1 VEGFA PSMB7 POLE2 MMUT AP2A1 CCL20 PRKAB2 UGT2A1 GNAS CSK CAPN1 PLA2G1B C5AR1 MCM5 FBXW11 AKR1C2 MYL5 CDKN1A KLRK1 UGT8 DAO ITPK1 DUSP2 ABCB10 DCT FLNA LIG1 RELA CCL23 PIP4K2A SETDB1 IKBKG LSM4 PGM1 TLR7 ANGPTL4 AADAT GPX3 PFKM RELN AGPAT4 CYP2A13 NFAT5 ST6GAL1 STX17 CRKL ACOX1 TGFB1 NFKBIB DDX3X LDHAL6A DRD2 RBM25 GM2A TK1 DLL1 PLA2G2F JAM2 AKT3 ATP5MC2 CD8A IFNE STUB1

Column: KONI_A_2148850_SM2499.xlsx-Suppl_Table_4-Unnamed_39
Caption: Supplemental Material  Click here for additional data file
Genes (75): OTC IFNA7 GNRH2 ATP5MC1 CCL22 MAPK7 ECI2 TK2 LAMP1 AKT2 EEA1 FLNB PSMC2 ITGB5 CAMK4 PRPF40A POLD1 MCCC2 DRD5 STK36 CYP3A7 IKBKE SLC27A2 AKR1C1 CSF2RB LTA4H PXN PIP4K2C MAPK8 PIK3C2A PKM IL3RA MAPK1 CNOT1 AXIN1 RETSAT RAC1 B4GALT3 AADAT IDH2 CSNK2A2 CDIPT CUL4A CMAS PFKL POLR3G NRAS TPH2 LCMT1 CALML5 CD8B YWHAB TGFB1 TLR8 PGS1 CTLA4 NMUR2 UGT1A4 VAV2 EPRS1 PLCG1 ASAH2 BBC3 IFNG GPAT4 UBE2G2 MYL2 ABCD1 ZBP1 LFNG GBE1 ABCB9 C5 PRKAA2 MAPK3

Column: KONI_A_2148850_SM2499.xlsx-Suppl_Table_4-Unnamed_40
Caption: Supplemental Material  Click here for additional data file
Genes (75): PLCG2 FARS2 DECR2 JAG1 GRB2 GPX4 PRODH2 BDKRB1 PTGES LDHC RDH12 CD247 CTSO POLD2 CCNA2 GNRH1 UGT1A1 NFKB1 UGT1A3 UPP1 PGM3 ABCA13 PTEN NFKBIA ITPR1 ITGB6 ALDH9A1 TRHR CPT1A EP300 SSTR2 UGT1A9 GRK1 POLR3D MYH9 RAC1 GADD45A BCAT1 IKBKG YWHAB SETD2 RPS4Y1 TRAF2 LYPLA1 AXIN2 IL3 HLA-DRB4 GUCY1A1 ATP5PB CCL19 CYP1A1 WNT5B CUL4B ECI1 BTRC CXCL10 VEGFC THOC3 LPL ALG5 CSF2RA IFNA8 MYL2 UGT2B15 CNOT10 POLR3F ACOT12 PRKAB1 PSMB6 CDKN2B RAPGEF3 TPO VAPA VAV2 ACMSD

Column: KONI_A_2148850_SM2499.xlsx-Suppl_Table_4-Unnamed_41
Caption: Supplemental Material  Click here for additional data file
Genes (73): PRUNE1 GPX5 TH MCM7 CSF1R IL23R NCK2 BDNF CASP8 SOS1 OAT RELA PRKAA2 PIP4K2C NFKBIB CYP1B1 GLI1 PLA2G1B UGT1A3 GSTM5 CCL16 AUH EDNRB ARPC5L POLE PRKG1 AKT3 LRAT DKK4 ITPR2 PRKAA1 ALDH3A2 IFNA10 MARS1 SNU13 RPS5 SETDB2 UGT2A1 C4BPB EXOSC7 ACSL3 PSMB8 CYP3A7 GGA2 UBE2G1 EGFR IDH1 CLDN18 RIPK3 GNPDA1 ABCA9 SCP2 ERCC8 PCK2 CARD9 PPP2CB G6PC2 AREG MYL5 PLD1 MYLK SSTR3 B4GALT2 BCL2 FABP1 GAPDH TNFRSF10B ITGB7 MAML3 ATP5F1E MYL10 PTK2B CALML3

Column: KONI_A_2148850_SM2499.xlsx-Suppl_Table_4-Unnamed_42
Caption: Supplemental Material  Click here for additional data file
Genes (71): CYP3A43 ABCB5 LAMC2 MYL5 SSTR1 UBE2I COX5A PNPLA3 LSM3 DGKQ CAMK2A UGT1A10 PRPF40B ACSL4 MGAT5B DHH PRKAA1 SMURF1 CPT1A GMPPA ENDOD1 CSNK2B CTSV BUB1 IFNB1 TICAM1 CSF2 RDH11 ARPC5L PSMA6 ADPRM VEGFB MAPK1 NFAT5 TAB2 CD4 CAD NRAS CCNH DDB2 GANC FCGR2B NFKBIA RPL22L1 MAP3K14 PLOD3 GPX1 PHKB HACL1 STAT5B MAPK8 VCL ENO3 STS NFATC2 SOS1 CSF3 BCAT2 PLA2G2D UGT1A3 MINPP1 MYH10 C4BPA CPT1C OPLAH FAH PPP2CA HDAC1 ARHGAP5 CKM IFNA13

Column: KONI_A_2148850_SM2499.xlsx-Suppl_Table_4-Unnamed_43
Caption: Supplemental Material  Click here for additional data file
Genes (70): CHEK1 CES1 MAPK14 PLD1 SOCS3 PSMA7 PHKA2 RPL26L1 DIS3 PLPP1 GTSE1 NFKBIE ENO2 BCAR1 ABCG5 IPPK PRKACA AP3M1 CTNNA2 IL33 CHUK HDAC2 GCLM CMPK2 ACY1 CSF1R IRF3 UGT1A8 HLA-DRB5 PRLR CCL21 CAMK2B CDIPT ARHGEF4 LSM2 GPI NFATC1 MYC SYMPK CYP4A22 UGT2A1 PDE3A ALG9 MAPK3 MAPKAPK3 SH3GLB1 PLD2 GSTK1 PCK1 G6PC1 UGT1A5 NSD1 TCIRG1 ECSIT CIITA PDE4B BCKDHA GTF2H4 GSTM5 STRADA PAK5 PPP2R1A PIP5K1C APAF1 SOCS1 ITGAV PCK2 CDS2 C4B GRB2

Column: KONI_A_2148850_SM2499.xlsx-Suppl_Table_4-Unnamed_44
Caption: Supplemental Material  Click here for additional data file
Genes (71): GGT6 UGP2 CAMK2D PIK3CA ID3 PLPP2 GMPPB SIAH1 SOCS3 ABCG8 IFNA14 MAPK12 CTSC CNTN1 UGT1A7 MAPK3 LCK PIK3R5 VPS4A INPP4B PHKA1 PIK3R3 ITGB1 MOGS GPX2 UGT1A10 MYL10 TNFRSF13C ENO3 PYCARD UQCRHL PRKACB CYP2A6 CCND1 STAT5A PSMB1 CDC42 WEE2 PDE4C SRSF8 MAPK1 UGT1A9 SOX17 TNF GNAI3 PRKX SAT2 POLR1E CTNNB1 PRKG2 RPS6 PEX1 CCL23 RELA MCCC1 UBE2H MET PIPOX PLA2G12A IFIH1 NCSTN FABP4 FGF9 DGKQ GTF2H3 PGAM4 PRL TGFBR2 C4A CD3D SRD5A2

Column: KONI_A_2148850_SM2499.xlsx-Suppl_Table_4-Unnamed_45
Caption: Supplemental Material  Click here for additional data file
Genes (66): IFNA16 FUT8 POLR3GL TIAM1 FOXO1 C5AR1 NT5C1A PDE3B NLGN2 MAPK1 ADH7 CSNK2A1 PIK3R5 SMAD5 PAK6 LAMB2 VEGFD ALDH9A1 SF3A2 PGM1 FGF8 NAT2 GPX3 GNA15 SRD5A1 HRAS IL13RA1 NUDT12 CTNND1 IGSF5 CYP2A7 RAC1 CSF2RB MCM2 DGKB CD3E MYL10 PIK3CB IKBKG SOS2 SUFU IL18 ANPEP GBA1 BDKRB2 RPLP2 CDS2 GSTA1 STK11 IFNA5 DUSP7 UGT1A8 ARFGAP3 PLD2 UBE2J2 FOXO3 ATP4B CPT1C CLDN16 PRKCB AGPAT1 ENO2 DTX4 CCND1 IL22RA2 PSMA8

Column: KONI_A_2148850_SM2499.xlsx-Suppl_Table_4-Unnamed_46
Caption: Supplemental Material  Click here for additional data file
Genes (63): NFATC4 ADH6 DDIT4 CD82 ALDH3A2 FGF7 ASH1L SMNDC1 FARP2 RBX1 RPL22 DGKB CAMK2G IFNA4 BIRC2 SKP1 UGT1A7 IL1B RELA CNOT6 MFNG CCL22 RAF1 MAPK8 PPARA DGKG CYP3A43 GPX4 ABCD4 ATP6V1D AGPAT2 HLA-DRB3 KIR2DL5A TGFBR1 MGAT1 UGT2B10 UTS2R POLR3A PAK1 UGT1A6 CYP4A22 HBEGF SOS1 CSF1 GNA11 IKBKG GGT7 CLDN23 PTTG1 PDE4A PIK3CD TUBA3D DNM2 CSNK2A2 PRKACA CSH1 AP3D1 SPP1 PTPN11 BMP4 FABP2 TNFRSF10A CFH

Column: KONI_A_2148850_SM2499.xlsx-Suppl_Table_4-Unnamed_47
Caption: Supplemental Material  Click here for additional data file
Genes (59): TRAF2 BCAS2 ADAR CD164 NRXN3 CFB BCL2L1 HRAS CSNK2B CKMT1B CYP7B1 RPL23A VDAC1 MYC UGT2B7 CDC27 HSPA6 PRLR EZR PRKACG ATP4A NUDT2 LDHB MAPK14 PRKACB PLCG1 IFNA2 DHRS4 YES1 LAMB3 PRKCA ABCD3 CYP4F3 FST TRAF6 GSTA1 FGF6 PLA2G1B GSTA2 DGKA PIK3CA KLRC3 IRS2 PTEN CD3G PYDC1 RBPJL DGKG GSTO2 DCTD BDKRB1 COL11A1 CALM3 DUSP5 PCK1 GNG13 CEL NFATC4 HSPA8

Column: KONI_A_2148850_SM2499.xlsx-Suppl_Table_4-Unnamed_48
Caption: Supplemental Material  Click here for additional data file
Genes (60): STAT5B DGKI HLA-DRB4 G6PC2 CBLC CXCL12 SCP2 ALDH1A3 TGFBR2 ALCAM RAF1 PYCR3 VPS36 ATP6V1H NCBP2 PTK2B GPAT2 GMPR2 RIGI GGT5 FGF5 MAPK1 PLPP3 DUSP6 ARF6 FADD CPB2 LSM2 MAGI3 PITX2 TNFRSF10D VDAC2 CDC25B FBXW11 IFITM1 ATP5F1A PRKAB2 PEX11B UGT2B4 RPL18 LAMC1 MAPK12 PRL LAMC3 SORT1 TRAF6 ALDH3A1 CYP1A1 PLA2G4E POLR2B UGT1A6 GJD2 BDKRB2 UGT1A9 BMP2 PLCG2 CDK2 CSNK1A1 PIK3CB CSF3R

Column: KONI_A_2148850_SM2499.xlsx-Suppl_Table_4-Unnamed_49
Caption: Supplemental Material  Click here for additional data file
Genes (61): WAS PRKCB UCK1 TNFRSF14 ALDH3B1 PIAS4 DUSP3 NFKB1 UGT1A5 PEX19 NFATC3 SELE LCP2 PTPRM NGF LTC4S RELA HSP90AA1 GAMT CSNK1D NPBWR2 GAA NCK1 PIK3CD UBE2L3 ATP5PF PLCZ1 PLCG1 CALML3 CYP1A2 G6PD GNAI3 CD4 AKR1D1 CSF2 PRKACG CHRM1 DGKA HGSNAT CDC25C CHEK1 POLR2A COL11A2 PARD6B PRPF8 PPARA MAOB CD46 PPP2R1B GLI2 COL1A1 LIPF IFNA1 MAP3K2 MAVS DCP2 PLCE1 RPL18A PRKAB1 NFATC4 PDE6C

Column: KONI_A_2148850_SM2499.xlsx-Suppl_Table_4-Unnamed_50
Caption: Supplemental Material  Click here for additional data file
Genes (60): RAB31 AQP7 DDX3Y UGT2B17 SESN1 RELA GSTA2 GRK1 NPBWR1 BMP7 HSD17B12 ATP5ME CBLC PDE6D ALDH3B2 IFNE PLCG1 DCK TNFRSF10B PDGFD CD8A NECTIN4 PIK3CG GPI CALML5 CLDN16 CSNK1E ABCA2 GSTK1 IRAK4 PRKAA2 TGFB3 EGFR MAPKAPK2 PLCG2 CRK CDC25A PRODH RPL19 NHLRC1 KIR2DL1 PI4KB GGT6 DGKI ODC1 THBS3 ECH1 TGFBR2 PIK3R5 FCGR2C ADH7 KLRD1 CDC42 CCL4L2 IRS2 HSPD1 LAMA4 PYCARD VDAC3 PROS1

Column: KONI_A_2148850_SM2499.xlsx-Suppl_Table_4-Unnamed_51
Caption: Supplemental Material  Click here for additional data file
Genes (61): UBE2N ALDH9A1 CLDN23 SERPINF2 NFATC2 CCL24 FGF3 NFATC3 UGT2B17 ALYREF GLI3 GGT7 PHOSPHO1 PLCB2 HLA-DRB5 PTK2B TUBB2B NRG4 NFKBIB TAB2 IDH2 TNFRSF10C UGT2B15 DNASE2B ALDH4A1 PRKCG KRAS IFNE CDK4 PIK3R1 CD8B RAB11A CXCL8 SH2B2 ADH6 EXOSC9 SDHA MAOA PLA2G4E SHC1 HRAS PIK3CG UGT2B10 PRLHR CDC6 LAMA5 TBK1 POLR2D PRKAA1 PDE4D CBLC AKR1C2 CHRM2 PIP5K1C THBS2 BTRC PLIN1 AMHR2 TGFBR1 RPL21 CLCF1

Column: KONI_A_2148850_SM2499.xlsx-Suppl_Table_4-Unnamed_52
Caption: Supplemental Material  Click here for additional data file
Genes (58): PRKX PIK3C3 CSH1 DUSP4 NLRC4 INPP5E MAP3K14 POLR2C HRAS ALDH3A2 RHOH STING1 PRKCD PTCH1 CRKL LTBP1 AOX1 GGT5 NFATC1 AGA CYP4A22 CSF2RB NFKBIA ADCY8 GSK3B FGF4 ATP6V1A MYH3 PIK3R2 RPS3A LCLAT1 CD6 ACTB DDX39B THBS1 OSMR CALML3 MAPK8 PDE6A UGT2B15 MAPK9 LTA ITPR1 IDH1 EXOSC10 SPHK2 LAMB1 AKR1C1 KLRC1 PROC CKMT2 UGT2A1 TRAF6 UGT2B7 UBE4B CDC20 SERPINE1 SOCS3

Column: KONI_A_2148850_SM2499.xlsx-Suppl_Table_4-Unnamed_53
Caption: Supplemental Material  Click here for additional data file
Genes (57): TRAF3 IL1RAP MAPK8 SKP1 TJP1 CACNG5 GALM LCK UGT2B4 FGF1 UCK1 POLR3A FGA PLCG1 CHMP4A CLDN17 KRAS CCL16 PIK3C2B FLOT1 SOS2 LEFTY1 RPL10A OCRL BUB3 MYH2 CWC15 EDC3 FABP3 ITPR2 INPP5D ALDH1A2 HSPB1 PRIM1 VWF PLN ATP6V1E1 COL1A2 AP3M2 IL12B TP53 IL1B HPGDS ALDH3A1 DHRS4 BMP8B PYCR2 KIR3DL3 CSF2RA CYP1A1 MGRN1 NPFFR2 IL20 TRADD PRKCA IL3 OCLN

Column: KONI_A_2148850_SM2499.xlsx-Suppl_Table_4-Unnamed_54
Caption: Supplemental Material  Click here for additional data file
Genes (57): SERPINE1 HCK AMH COXFA4L2 RPS27L MAPK14 HLA-DRB3 EGFR MAPK10 FBXW11 PDGFC PLCG2 CDC42 DCPS ADH7 TAAR6 PDCD6IP IL6 ZYX L1CAM PLA2G2C ATP6V0D2 YWHAZ SYK PIK3R5 CCNE2 UGT1A5 PI4KA IL1B BDKRB1 CCND2 FABP5 PRIM2 TRAF2 TGFB2 ACSL5 ADCY9 VEGFA CRK GPAT3 GNPAT ODC1 CACNG4 FGF2 KLRC2 MYH4 ITGA10 UPB1 ALDOA WNT16 DDX23 RBX1 UGT2B17 MET CYP3A43 HSP90B1 PIK3C2G

Column: KONI_A_2148850_SM2499.xlsx-Suppl_Table_4-Unnamed_55
Caption: Supplemental Material  Click here for additional data file
Genes (56): RPS3 IFNB1 PRPF18 TGFB1 RELA FABP6 UGT2B15 CYP1A2 RASGRP1 ADIPOQ BMP5 TUBAL3 GSTK1 ATP6V1B2 DLD RBX1 PRKCE FAS LDLR PLG GP6 NTSR2 MAPK12 DDB2 CCND3 YWHAZ FGD1 NF1 MAPK11 MYH7 MYLK PIP4K2A CCND2 DHRS4L2 PTGDS PAPOLB PEX2 AK5 BTK PXN GNPAT PLCB1 GSK3B ARSA NLRP3 IRF7 SH2B2 TGFBR1 ITGB8 ACTN2 SSX2IP IRAK2 TNF TXNRD2 IBSP TAP2

Column: KONI_A_2148850_SM2499.xlsx-Suppl_Table_4-Unnamed_56
Caption: Supplemental Material  Click here for additional data file
Genes (53): MAP2K2 ATP6V1B1 FABP7 CTSD GAB2 GNG7 CDK6 PLA2G4E ICAM2 G6PC2 CMPK1 CRKL PIK3C2A PPP1R12A ADCY6 PLA2G2D APLNR GMPR C2 PIP5K1C ITGA8 IL1R1 DLAT TANK SOS2 RPS2 RAC2 CBLB DCP1B PLCE1 CSNK2B NLRP1 LPCAT4 SMAD9 KIR2DS4 CDC5L RDH16 CYP1B1 PIK3R3 PLA2G12A ACTN3 VTN CX3CL1 CYP2A6 YWHAH NEDD4L ARHGDIA PXMP2 MYH6 BMP6 GNA11 SRC MAG

Column: KONI_A_2148850_SM2499.xlsx-Suppl_Table_4-Unnamed_57
Caption: Supplemental Material  Click here for additional data file
Genes (51): SOCS3 VCAN ACSL5 MAP2K3 EPO TAPBP RHOQ IL23R NMUR1 UGT1A9 NME5 NFATC2 KRAS MRPL13 PTPN11 IFNA5 PEX26 SRC CTSB PDGFD PLA2G12A ADH6 LAMB4 SKIC8 IRS2 GNG5 NLK MYH9 CHRM3 PLA2G4E CYCS ADCY7 NAIP CCNB1 ATP6V1C1 POLR3K SERPINC1 NEDD4L BLNK MYO10 CALM3 IRAK1 CYP2A7 ALDOB SF3B5 LEFTY2 FGF21 CYLD SIAH1 PTEN PAK3

Column: KONI_A_2148850_SM2499.xlsx-Suppl_Table_4-Unnamed_58
Caption: Supplemental Material  Click here for additional data file
Genes (50): MYH8 TRADD PIK3AP1 WASL RPL17 G6PC2 TNR SNRNP40 TCF7L1 CNOT8 STEAP3 ARSB XCL1 C1S UGT2A1 PEX3 ACAP3 HLA-F PIK3R3 BIRC2 GPR83 ACTN4 RDH5 KRAS CHUK SMAD7 LAT PRKCB EGF PRKAG1 RRM2B IFNA4 CBL YWHAH PDE7B ACSL1 ADCY3 SIAH1 PTPN11 GPAT4 ADH7 RASGRP4 TBL1Y ATP6V0C IL12A TBXAS1 PPP1R12A CD8A ADIPOQ YWHAG

Column: KONI_A_2148850_SM2499.xlsx-Suppl_Table_4-Unnamed_59
Caption: Supplemental Material  Click here for additional data file
Genes (49): PLA2G4A IL9R MAPK13 ARHGDIB LDHA CD47 CALML5 PRKAR1A PNP YWHAE WNT5B ACTN1 SLC27A6 AGRP PIP4K2C CD8B CCNB2 PRKCA PDE5A ROCK2 COX10 CXCL5 PEX6 PPP3CB C3AR1 CHKA PRPF31 PRKX IFNA2 RAF1 GABRQ CYP1A2 PAPOLG CXCL2 YES1 TCIRG1 MYH11 MAP3K2 ATG5 PIK3R3 SHC3 DDB1 UGT2B10 BAD CHMP5 ALDH1A3 SYK NFASC RPL15

Column: KONI_A_2148850_SM2499.xlsx-Suppl_Table_4-Unnamed_60
Caption: Supplemental Material  Click here for additional data file
Genes (50): C3 DET1 PLG HSP90AB1 PRKAG1 ADH6 CCND2 BCL2 IPPK CLDN10 TGFB3 MPL RIGI FGR ACTN4 HMGCS2 CDKN1B PLPP1 LTB4R2 COX8A ALDH3B1 UGT2B7 POLD4 DNM1L CCNE1 RPL36A PXMP4 MAP2K2 ICAM1 MAP2K1 FER SNW1 CCND1 G6PC1 SV2A PLCB3 TAP1 MYH10 PPP3CA PLA2G4E MAX POLR1B ARAP2 PRKAR2A GJA1 YWHAG TNF CXCL11 HLA-E GNS

Column: KONI_A_2148850_SM2499.xlsx-Suppl_Table_4-Unnamed_61
Caption: Supplemental Material  Click here for additional data file
Genes (50): PLPP2 BTK RNF7 YWHAE UGT2A1 LILRB3 CARD11 IFNA1 CD44 COX7C C3AR1 PPT2 SHISA5 CAMK2A ACTN1 ALDH3B2 PRKAR1B GUCY1A2 KIR2DS3 SMAD6 ADCY2 PIK3CA G6PC1 SPRED2 MAP2K1 RPL12 CALML3 DHX15 CXCL6 TAB1 CLDN8 DUSP10 PIN1 NRXN1 BCL2L1 OCLN IQSEC2 MAP2K7 GNB3 PNPLA4 C1QB PRKCA EHHADH CDKN1A PGM1 ORC3 PEX10 BAIAP2 UPP2 GNAI1

Column: KONI_A_2148850_SM2499.xlsx-Suppl_Table_4-Unnamed_62
Caption: Supplemental Material  Click here for additional data file
Genes (48): GNB2 CALM3 MAVS ARHGEF12 BIRC2 CFD EGF FHIT DNASE2 ABCD2 HSPA8 HLA-F DAG1 CTPS2 PIK3CB PIK3CA MAP2K6 IL6 UBC UGT2B4 CLDN2 ALDH1A3 RAET1G WBP11 FGF9 RPL13 IFNA5 DNM1 CTNNA3 HTR2A PAK2 HLA-DPA1 CYP3A43 CCND3 MAPK9 ADCY5 ADCY1 PIK3R3 CCR2 CCNB1 NLK LYPLA2 AGTR1 IRS1 SDHD BMPR2 CDC42 GPI

Column: KONI_A_2148850_SM2499.xlsx-Suppl_Table_4-Unnamed_63
Caption: Supplemental Material  Click here for additional data file
Genes (48): SDHB HLA-C PIK3CD CCL25 TUBA3C LMO7 PIK3CA KIR2DL4 MARCKS UGT2B17 IFNA4 PTTG2 ALDH3B1 IFNA17 UGT1A9 EREG IFNK SORT1 CCL24 FGFR2 RHOA ACTN2 PLA2G2C MET PPARG CAMKK1 POLR2J2 PIK3CB HLA-DPB1 GDF6 MAPK10 RPL41 PEX7 BDKRB2 ADCY3 CAMK2B C1QA SOS2 IRAK3 TNXB FGF8 CCNG1 PTPN1 PLCB4 HNRNPU GALR1 UBE2U CLDN6

Column: KONI_A_2148850_SM2499.xlsx-Suppl_Table_4-Unnamed_64
Caption: Supplemental Material  Click here for additional data file
Genes (48): SOS2 IFNA2 CANX HLA-DQA1 C1R PRKX FYN CAMKK2 SDHC GNAI2 ACTN3 CDA PDE1C ACSL5 DHDH HLA-E CTNNBL1 RPS6KB1 PIK3CD BMPR1A PLA2G2C DHX58 IFNA21 PTPN11 PIK3CB ARAF AGPAT1 SFN PTPN6 UBE2Z PLA2G3 LAMA3 HLA-B ALDH3B2 CAMK2D AGTR2 CCNE1 FGF7 PPARD CSF3 ADCY2 RPL10 MAP2K1 UGT2B15 PRKACA MYL9 ASAH1 FGFR4

Column: KONI_A_2148850_SM2499.xlsx-Suppl_Table_4-Unnamed_65
Caption: Supplemental Material  Click here for additional data file
Genes (46): C1QC GSTO2 CLDN5 RAF1 RPL39 NT5M HLA-DQA2 LCP2 ATP6V1G3 IFNA6 TGFBR2 RASGRF1 CYSLTR1 ADCY1 ACP1 PRKCD PDCD1 FGFR3 PLA2G2D RPS6KB2 PRKACB TBK1 FGF6 E2F1 IFNLR1 PTPN6 UBA7 SSTR5 HNRNPK CYP3A43 PARD6A NCK2 CCNB3 PEX13 ACSL1 PLCG1 GNG4 PLCG2 KIR2DS1 GUCY1A2 IRS4 CAMK2G BMPR1B ARAP3 AP4E1 LAMA2

Column: KONI_A_2148850_SM2499.xlsx-Suppl_Table_4-Unnamed_66
Caption: Supplemental Material  Click here for additional data file
Genes (46): GNG3 VHL HLA-DQB1 PRKCG ACSL3 THBS1 LPCAT2 GNA14 SHC2 PLCG2 ASAP3 DUT PRKCB CFI PTPN1 KIR2DL2 CLDN1 BCL10 FGFR1 TFDP1 PIK3CD ILK STING1 PEX12 ASAP2 MAPK9 TGFBR1 GALNS PAK5 SSTR4 SOCS2 SHC1 IFNA7 POLA1 TRA2A ACVRL1 UGT2B10 PRKACG SCD5 UGT1A9 COX7B PRKACA SDC3 RPL11 HTR2C FGF5

Column: KONI_A_2148850_SM2499.xlsx-Suppl_Table_4-Unnamed_67
Caption: Supplemental Material  Click here for additional data file
Genes (48): PLA2G12A ADCYAP1R1 CCNG2 RAPGEF1 IFNA1 IFNW1 HTR2B FGF3 APC SERPING1 PPP3CB ACVR2B PLA2G2D GSTO2 UBA1 NRXN2 AP4M1 PLCZ1 KIR2DL3 PARD3 RIPK2 PRKAR2B IFNA8 MAPK10 EHHADH SNRNP200 RPL8 RAB11B MAPK3 ZBTB17 ITGB8 HLA-A FGF14 PDE1B SRC PLA2G2C MET ICAM1 COX7A1 PRKCA POLR3H ACSL4 NFATC2 PDE3A GNAI1 MAPK11 UGT2B7 ACOX1

Column: KONI_A_2148850_SM2499.xlsx-Suppl_Table_4-Unnamed_68
Caption: Supplemental Material  Click here for additional data file
Genes (46): PIK3R3 TSC2 UBE2NL CCND3 PEX14 UCKL1 RPL9 FGF4 UGT2B10 GNG10 COX7A2 PI4KB TUBB8 PDE2A RHOA RAB11FIP5 ITGA6 ACSL3 MAPK11 MASP2 FOS CAMK4 MAP2K2 PLCG1 FGF17 CDK1 TP53 PSAPL1 PLA2G4F CDC42 AGPAT2 PLCG2 CD2 HSPA1L ACVR2A CLDN10 PRKACB KLRC4 AZI2 TGFB3 GRB2 TSHR CISH UGT2B4 IFNA10 RAC2

Column: KONI_A_2148850_SM2499.xlsx-Suppl_Table_4-Unnamed_69
Caption: Supplemental Material  Click here for additional data file
Genes (45): CXCR4 GNAI2 UGT2B7 PTPN6 NFATC1 ACSL4 PPP3CA PPP1CC ITGA2 POLR2J3 PLA2G2D ARPC2 NFYC IDUA TUBA8 ESPL1 RBSN PLA2G2A ACTN2 BAD ACVR1 PLA2G12A PDE1C SH3BP2 AGXT PIAS4 CLDN16 PRKACG NLRX1 FGF1 COX6C PRKCQ RPL13A FGF16 UGT2B17 CAMK2A CXCR3 HSPA1B SORBS1 CASK GRIK1 CALM3 IFNA13 PLD1 THBD

Column: KONI_A_2148850_SM2499.xlsx-Suppl_Table_4-Unnamed_70
Caption: Supplemental Material  Click here for additional data file
Genes (43): ADCY3 IRAK4 MAPK13 ITGA1 PDGFRA COX17 PPP1CB PIK3CA UGT2B4 INPP5E ESAM IDS IL9 HSP90AA1 ANAPC10 PRDX1 RAC1 SLC2A4 RBM22 FGF10 MAP2K2 FGF2 CSF3R UGT2B15 RPL7A GNG11 TSHB CAMK2B CLDN8 POLR1A NECTIN2 BID IRF7 CLDN23 ADSS1 IFNA14 CHKB PLCG2 WNT16 NFATC2 PIK3CG AIRE BMP4

Column: KONI_A_2148850_SM2499.xlsx-Suppl_Table_4-Unnamed_71
Caption: Supplemental Material  Click here for additional data file
Genes (43): PIK3CB MAP2K1 PRKCD PISD PTPN5 PTPRC E2F5 ACTG1 CAMK2D ADA MTOR ATP6V0C PECR POLR3B CLCF1 PLA2G12A PIK3CG GNGT1 TUBA4A NFYA FBXO4 HSPA2 IL7R DAAM1 SV2B GRIK2 UGT2B17 RAD21 CLDN2 RNF125 FGF11 CACNA1D PDGFRA LYN NFATC1 MAP2K2 IFNA16 RPS26 AGAP1 ATP5F1B ACTN4 MADCAM1 CDH1

Column: KONI_A_2148850_SM2499.xlsx-Suppl_Table_4-Unnamed_72
Caption: Supplemental Material  Click here for additional data file
Genes (42): CHD8 PRKCG BUB1B CX3CL1 IL12RB1 IL4 SDC2 PIK3CG PLD2 KIR2DS5 GRIK3 TNC CAMK2G ENTPD8 ENTPD4 DNM3 MAPK3 PIK3R1 PLA2G4A MAPK1 BMP2 ACTN3 MAP2K7 MAPK9 GALC HSPA1A ACSL1 UGT2B15 MKNK1 CGN CAMK2D CBLC RPS27 FAS VAV3 FGF21 ITGA10 COX6B1 IL17B IQGAP1 ADCY2 NFYB

Column: KONI_A_2148850_SM2499.xlsx-Suppl_Table_4-Unnamed_73
Caption: Supplemental Material  Click here for additional data file
Genes (40): RAC1 ATP5F1C CXCL12 MAPK10 HLA-F PEX11A COL11A1 RAC3 GNGT2 SDC4 GRAP2 PAK1 ZMAT2 FGF12 PCYT1B HRAS UBE2A CAMK2G MAP2K3 DFFA ACTN1 FRAT1 ITPA ANAPC11 POLE2 MARCKSL1 GNPTG OCRL AGAP2 GRIA4 NECTIN1 ACVR1C PIK3R1 SOCS2 FYN IL1R2 CLDN6 IL12B ADCY1 RPS25

Column: KONI_A_2148850_SM2499.xlsx-Suppl_Table_4-Unnamed_74
Caption: Supplemental Material  Click here for additional data file
Genes (38): IL5 NEU1 IL13 ACOX1 CDC42 MAPK9 MYL11 RPS29 PDE8A GRB2 CACYBP CYCS CCR10 GPAT2 CTSB ITGA8 LAMC3 E2F4 CBLC TUBA1C PPP1CC ARFGAP1 KIR3DL1 GRID1 FASN RB1 CDC27 XCL1 PRKACA PIK3R2 GSN POLR1C PLA2G5 SDC1 MYL9 MAPK1 MAGED1 PRPF6

Column: KONI_A_2148850_SM2499.xlsx-Suppl_Table_4-Unnamed_75
Caption: Supplemental Material  Click here for additional data file
Genes (40): IRF3 MAPK11 KIR3DL2 OCLN CCND2 RPLP1 CRK IL12RB2 PDE9A F11R CACNA2D3 OSMR PIK3R2 HLA-E MAPK3 PRKACB FGF13 DHX16 ARAP1 LCAT POLE4 TJP2 PHKG1 TJP1 PIK3CG DFFB HUWE1 CHP1 SP1 COL11A2 MAPK13 CALML6 GRID2 M6PR ECI2 CXCL5 CTNNB1 ATP6V1F SKP2 GAB2

Column: KONI_A_2148850_SM2499.xlsx-Suppl_Table_4-Unnamed_76
Caption: Supplemental Material  Click here for additional data file
Genes (39): HMMR IKBKG PI4KA U2AF1 COX7B2 PPP1CB PVR MAPK10 GNAQ CRLS1 PIK3CA SPHK2 GUSB MAP2K2 CALR MAP2K1 MYL12B MC1R PIK3CD NOX1 CLDN5 UBE2B PDE1B BAD ADCY3 CHMP4B IL11RA VAV3 IL10 CHP1 CUL1 PLA2G12B CROT BMP7 NFATC2 RPS27A XCR1 RRM1 TUBB1

Column: KONI_A_2148850_SM2499.xlsx-Suppl_Table_4-Unnamed_77
Caption: Supplemental Material  Click here for additional data file
Genes (37): MAPK13 ATP6V0A2 PRKAR1A HLA-DRB1 IL12A SMAD3 CLDN1 RRM2 CLDN19 BMP8B PTPRC SDC2 MAPK11 AP3S2 LAT ACSL3 LYN PIK3CB GPD2 INS IFNA17 MAP2K1 MAPK8 NFATC1 ACTB HLA-DPA1 PRPF38A CXCL11 CBLC NUDT9 CDC34 TSPO SRC ACTG1 SLC25A6 IL20 RPLP0

Column: KONI_A_2148850_SM2499.xlsx-Suppl_Table_4-Unnamed_78
Caption: Supplemental Material  Click here for additional data file
Genes (36): NECTIN2 IFNB1 RPS28 GLA SDC4 PDGFA CACNA1C CCND3 PIK3R1 HNRNPC FASLG ZFYVE9 CASP3 RASGRP2 ACAP2 ACSL4 CRKL SMAD4 S1PR5 ITGA10 PRKACG POLD1 PHKG2 RAC2 SOS1 GNG2 IRF9 UQCRB HLA-DPB1 RHOA ROCK2 INHBE UBE2D1 MAP2K1 POLR3D PLPP3

Column: KONI_A_2148850_SM2499.xlsx-Suppl_Table_4-Unnamed_79
Caption: Supplemental Material  Click here for additional data file
Genes (35): MAPK1 VPS25 MC3R PDGFB MAP2K7 PTEN IFNA21 LIMK2 IFNA17 BAX PLCB2 PLEKHO2 UBA3 ADCY2 IFNAR1 PRKCI MPDZ GDA ATP6V0D1 PLA2G2A PRKAR2A NT5C3A HRAS CDH1 RPS24 GNAS PIK3R2 PIK3CD MAPK11 COL5A3 GGA3 BMP5 ANAPC2 DDX5 HLA-DQA1

Column: KONI_A_2148850_SM2499.xlsx-Suppl_Table_4-Unnamed_80
Caption: Supplemental Material  Click here for additional data file
Genes (34): PDGFRA RAB22A PRKCI THBS3 CACNA1F TFDP2 ATP6V0A2 PIAS2 RAP1A RPS9 IFNA6 DPYS HRAS DHX8 MAPK13 MAP2K2 MAP2K7 BMP6 GYS1 LIMK1 PDIA3 HLA-DRA UBE2E1 PRKAR1B CXCL10 CXCL6 PLCB1 POLD2 MC2R SLC25A5 COX6A2 GAB1 ITGA8 IFNAR2

Column: KONI_A_2148850_SM2499.xlsx-Suppl_Table_4-Unnamed_81
Caption: Supplemental Material  Click here for additional data file
Genes (34): PFN3 ACTN4 COL6A6 MAP2K5 HLA-DQA2 TICAM2 ADCY1 PLA2G4A DPYD EHD1 EXOG IFNA7 CALML3 IKBKG GYS2 FUCA1 RSL24D1 MPL CSNK1A1L PIK3R3 CLDN15 PLCG1 HSPA6 PRKDC UBE2E2 POLE GABRR2 COX6A1 PRKACA NECTIN1 SYK ZFYVE16 MAP2K6 IFNA21

Column: KONI_A_2148850_SM2499.xlsx-Suppl_Table_4-Unnamed_82
Caption: Supplemental Material  Click here for additional data file
Genes (34): CD99 TYMP SLC25A4 IL1B PRKCG RAP1B INPP5D RPS6KA2 UQCRH DHX38 NPC2 PRKACB IFNA6 PLD1 FGF23 HLA-DOA HLA-DQB1 UBE2D2 THBS3 PLCG2 PRKCB PLA2G4D GRIA3 CCL27 CCR9 PIK3CG IFNA8 PDE6B MAD2L1 TEC RPS23 MAP2K3 CACNA1S THBS2

Column: KONI_A_2148850_SM2499.xlsx-Suppl_Table_4-Unnamed_83
Caption: Supplemental Material  Click here for additional data file
Genes (34): INHBB ATP6V0D1 PIK3R3 TRPV1 PSME1 RPS8 MECOM RAPGEF1 GNAQ IRAK1 AIFM1 SDC1 SHC2 GNAL ADCY4 INHBE CCR2 HLA-DOB ANAPC4 UMPS PDE7A PLCB3 TYROBP ISY1 MAPK9 ACTN1 CDC20 CLDN22 TNC UQCRFS1 LEPR PLD2 LIMK2 GSK3B

Column: KONI_A_2148850_SM2499.xlsx-Suppl_Table_4-Unnamed_84
Caption: Supplemental Material  Click here for additional data file
Genes (34): PRKCA THBS2 SMAD2 ENTPD4 ARHGAP35 PSME2 RPS21 INHBC UQCRC2 LIMK1 CD40 PRKACG PRKCH GRIA2 NTRK1 CLDN10 CAV2 IFNA7 HBEGF XAB2 PIK3CA UBE2D3 IFNA10 CCL25 UCK2 GRB2 THBS1 RPS6KA3 PLA2G5 ITCH CBLB PRPS1 ATP2B2 HK3

Column: KONI_A_2148850_SM2499.xlsx-Suppl_Table_4-Unnamed_85
Caption: Supplemental Material  Click here for additional data file
Genes (33): IFNA8 PIK3CG SGSH UQCRC1 PIK3R3 ATP2B3 POLR3GL MAPK13 HSP90AB1 RPS7 PLPP1 MYL11 CBL PXN IFNA13 SNRPG PIK3R1 DCN ITCH GRB2 PLCB4 GNAS IFNLR1 ICAM2 GRIA1 YWHAQ CAV1 CDC42 POLR1E ACTG1 MAPK3 FGF18 MAPK10

Column: KONI_A_2148850_SM2499.xlsx-Suppl_Table_4-Unnamed_86
Caption: Supplemental Material  Click here for additional data file
Genes (33): WIF1 UBE2Q1 INHBA TBK1 PIK3CB MAPK3 MAP2K2 PIK3R2 NDUFB3 SH3GLB2 MAP2K1 B2M ICAM3 CAV3 MYL12B IFNA10 ATP2B4 IFNA14 RAC1 TK1 THBS1 PIK3R1 CXCR3 SNRPE GNAI3 ITK PAICS RPL10L AP1M2 CHEK2 MAPK7 PRKCD MTNR1A

Column: KONI_A_2148850_SM2499.xlsx-Suppl_Table_4-Unnamed_87
Caption: Supplemental Material  Click here for additional data file
Genes (32): NT5C1A F11R PARD6A CD68 GRB2 PLPP2 KITLG SNRPF HLA-DRB1 TUBB6 FGFR2 LEPR PIP4K2A LAT ITK NT5E RPS6KA4 CSK ANAPC10 SOS1 CLDN8 PRICKLE2 NDUFB1 COL5A3 IFNA13 CDC23 PLCG1 PIK3R2 RPL7 CHP1 PTPRF PIK3CA

Column: KONI_A_2148850_SM2499.xlsx-Suppl_Table_4-Unnamed_88
Caption: Supplemental Material  Click here for additional data file
Genes (30): IFNA16 MAP2K7 NDUFB2 POLR2B TLN1 TK2 MAP2K1 RPL6 PRKCE RCHY1 EP300 PORCN CCL4L2 TNFRSF19 TUBB PLA2G1B GRB2 ACTB CHMP6 PLCG2 SNRPD2 CTNNA2 MTNR1B MAPK7 CLDN2 IFNG PIK3CD HLA-DRA CD63 CXCL9

Column: KONI_A_2148850_SM2499.xlsx-Suppl_Table_4-Unnamed_89
Caption: Supplemental Material  Click here for additional data file
Genes (28): CXCR4 IFNA14 UPP1 RHOA FOXO3 MAPK3 VAV3 RASSF5 GLB1 ROCK2 RASA2 UBE2W MAP3K2 PRKAG3 GSK3B CLDN19 ARPC1A SNRPD3 PLCZ1 CLDN6 LEP PIK3CB MAPK1 KIDINS220 NDUFA10 VTA1 IL2 POLR3A

Column: KONI_A_2148850_SM2499.xlsx-Suppl_Table_4-Unnamed_90
Caption: Supplemental Material  Click here for additional data file
Genes (28): CLDN5 CTNNB1 KIR2DL5A RNF41 AGTR1 NDUFAB1 PDE6H MAPK8IP2 MOS CTSF NCF1 HRAS PRKACA PRKCQ MC4R CD40LG RAC1 PIK3CD COL6A2 WWP1 CDKN2A ENTPD6 RPTOR TUBA3E SART1 FRAT2 LEP IL1R2

Column: KONI_A_2148850_SM2499.xlsx-Suppl_Table_4-Unnamed_91
Caption: Supplemental Material  Click here for additional data file
Genes (26): MANBA PPIL2 PIK3R3 ATP2B1 COL6A3 ENTPD5 CLDN1 IFNA16 GABRD PIK3CG PPP1R3C DNAJC6 RAC1 BCAR1 SOS1 CLDN15 CDKN1C ATP6V0E2 POLR2A SYF2 MAPK8 TLR3 KIT CLDN11 PRKCG RASGRF1

Column: KONI_A_2148850_SM2499.xlsx-Suppl_Table_4-Unnamed_92
Caption: Supplemental Material  Click here for additional data file
Genes (27): MAPK9 PRKACB MAPK1 CLDN7 ITPR1 CDKN1B PDE6G CRNKL1 ARF6 TMSB4Y MC5R IL26 SOS1 TLR4 RAPGEF1 COL5A2 ICAM1 MAN2B1 MAP2K5 CDK4 ELOC CD70 ENTPD3 ASAP1 PRKCZ MT-ND6 CALM3

Column: KONI_A_2148850_SM2499.xlsx-Suppl_Table_4-Unnamed_93
Caption: Supplemental Material  Click here for additional data file
Genes (27): PSAP NEO1 EGFR CHMP1B GIT1 PPP1R3A MAPK10 GNB5 CLDN22 MAPK1 PPP3CB GABRE CDKN1A NDUFA9 ENTPD1 TAB1 LYN IL19 POLR2D MYL12B UBE3C PTK2B COL6A1 TNFRSF11B RASGRF2 RPS6KA1 U2SURP

Column: KONI_A_2148850_SM2499.xlsx-Suppl_Table_4-Unnamed_94
Caption: Supplemental Material  Click here for additional data file
Genes (27): NT5C1B CDKN2D IL10 PRKACG HLA-C DCK MT-ND5 FGFR4 DLG1 TRPC1 TLR1 HNRNPA1 LAMA1 MSN ACTG1 UBE2J1 RPS6KB1 PSD2 VAV3 CLDN4 GABRG1 ITPR2 LEPR KIR2DL1 YWHAQ WNT3A CTNS

Column: KONI_A_2148850_SM2499.xlsx-Suppl_Table_4-Unnamed_95
Caption: Supplemental Material  Click here for additional data file
Genes (26): PRPF3 SLC25A31 POLR2C HLA-B GABRG2 CLDN3 PAK1 RPS6KB2 NDUFA7 MMP14 ANAPC11 ARPC1A MAP2K6 ITGA9 HRAS DVL3 PIK3R1 CCNA1 FOS PPP3CA LIPA NT5C IL10RA CXCR6 USP8 RAB13
